Gene lists read by software from the paper's tables and supplementary files (Rummagene). Names were converted to human gene symbols, whatever the organism studied; row order is not kept.

Genes (11): PI3 SERPINA1 SERPINA4 SERPINB1 SERPINB10 SERPINB4 SERPINB5 SERPINB6 SERPINB8 SERPINB9 SERPINI1
Column: RA-012-D1RA08286H.nxml--Unnamed_0
Caption: C–halogen bond and a negative charge density perpendicular to the σ-bond.63 As shown in **Table 2**  Acetyl cholinesterase inhibition of phenoxy pendant isatins PI1–12aCompoundsPI1PI2PI3PI4PI5PI6PI7PI8PI9PI10PI11PI12Donepezil

Paper: PMC8979220
